Paper: PMC13791364 (part 3 of 3)
Gene lists read by software from the paper's tables and supplementary files (Rummagene). Names were converted to human gene symbols, whatever the organism studied; row order is not kept.

Column: JEV2-15-e70394-s001.xlsx-VP-Gene_names
Genes (17): ARHGAP39, CD70, CD82, EFR3B, ENAH, ETF1, GPRIN1, GRK6, MGRN1, MINK1, OSBP, PRKAR1A, ROCK1, RRM2, SDC4, SLC39A10, TNS3

Column: JEV2-15-e70394-s001.xlsx-VP-Gene_names_2
Genes (35): AAAS, ABCF3, ANKH, ARHGAP35, ATP6V0A2, BMPR1A, CDC42EP4, CPNE1, CUL3, CYSTM1, DARS1, EIF3I, EIF4G1, GLG1, GPRIN1, GSK3B, HNRNPH1, IFITM1, LAMP1, LARS1, NHSL3, NOTCH1, PALM, PIP5K1A, PLD1, PLOD2, PSEN1, PTPN23, SLC19A1, SMC4, TMC7, TUBA4A, WASF2, WBP2, YBX1

Column: JEV2-15-e70394-s001.xlsx-VP-Gene_names_3
Genes (10): ABCB1, ADGRG2, ANO6, CLU, ITGA1, LSR, RTN4, TOM1L1, TUFM, XRCC6

Column: JEV2-15-e70394-s001.xlsx-VP-Gene_names_4
Genes (43): ARHGAP39, ARHGEF7, ATRN, BAG2, CD82, CDC42BPA, CDC42BPB, CLMP, COTL1, DLG5, DOCK1, EFR3B, EHBP1L1, FKBP1A, GIT1, IFITM1, IL6ST, ITGA5, MPZL2, MTOR, MYO9B, NEDD9, NIBAN1, NOS1AP, PAIP1, PARVB, PTK2, RAB13, RAB23, ROCK1, RPL9, RPS28, S100A4, SLC39A10, SLC6A8, SLC7A6, TBCA, TJP1, TMC6, TMC7, TRAF7, TSN, UTRN

Column: JEV2-15-e70394-s001.xlsx-VP-Gene_names_5
Genes (6): ALPL, ANO6, COL6A1, CTDSP1, PPIB, UGDH

Column: JEV2-15-e70394-s001.xlsx-VP-Gene_names_6
Genes (46): AAAS, ABCF3, ARHGAP35, ATP2C1, ATP6V0A1, ATP6V0A2, BMPR1A, CD82, CMIP, COPA, CUL3, CYSTM1, EIF4G1, EIF4H, FBLN2, FKBP1A, GCN1, GSK3B, IFITM1, IGF2R, ITGB3, KIAA0040, KIDINS220, LAMP1, LARP1, LPP, NAA15, NDFIP2, PALM, PCDH7, PLD1, PLOD2, PTPN23, RAB23, RPS12, RPS15A, RPS21, RSPRY1, SLC4A7, SORBS2, SPART, TBCA, TMC7, USP8, VPS28, WBP2

Column: JEV2-15-e70394-s001.xlsx-VP-Gene_names_7
Genes (11): ADGRG2, ALPL, ANO6, AXL, CLSTN1, EEF1B2, EIF3K, KPRP, LPL, MYL12A, PSMD13
